Paper: PMC8129481
Gene lists read by software from the paper's tables and supplementary files (Rummagene). Names were converted to human gene symbols, whatever the organism studied; row order is not kept.

Column: main.nxml--Gene
Caption: proteins preferentially associated with LDL compared with Lp(a) in the discovery phase were replicated (**Table 1**)  Identification of proteins associated with lipoprotein(a) and low-density lipoproteins fractionsLp(a)/LDL ratioSERPING1PI16ITIH2PON1ITIH3ITIH1PODXLCD44CPPTPRGVTNPCSK9IGFALSVCAM1TTR
Genes (15): PTPRG, ITIH1, ITIH2, SERPING1, CP, CD44, TTR, VCAM1, PODXL, PI16, ITIH3, PCSK9, PON1, IGFALS, VTN
